Paper: PMC9829537
Gene lists read by software from the paper's tables and supplementary files (Rummagene). Names were converted to human gene symbols, whatever the organism studied; row order is not kept.

Column: 41593_2022_1207_MOESM5_ESM.xlsx-Table_4-Gene_Symbol
Caption: statistically significant (twofold change, FDR-adjusted P < 0.01) DEGs were detected (ZNF853, MN1, IRS1, MSH**4**)  Expression of human transcripts with five or more tandem CAG repeats in Cas13d/CAGEX-treated neuronal lines
Genes (92): ACTR3, AGO1, ANKS3, AR, ASCL1, ATXN1, ATXN2, ATXN7, B4GALT2, BHLHA15, BRD4, C22orf39, CCDC57, CDK13, CDK8, CIZ1, CUX1, CXXC1, DCP1B, DENND4B, EDC4, FMN2, FOXJ2, FRMPD3, GIGYF1, GIGYF2, GRIN3B, HDAC2, HIPK3, HIRA, IRF2BP2, IRS1, IRS2, KBTBD7, KCNN3, KMT2B, KSR2, KTN1, LMX1A, MED15, MED9, MEF2A, MIDEAS, MINK1, MLLT3, MN1, MPRIP, MRTFA, MSH4, N4BP2L1, NCOA3, NCOR2, NKPD1, NOS1AP, NUCB1, NUDT4, ORC4, PDE4D, PHC1, PRDM10, PRDM15, PRDM8, PUM2, R3HDM2, RABL6, RBM39, S100A16, SCFD1, SEC31A, SERINC2, SLITRK5, SMARCA2, SNAPC4, ST6GALNAC5, SUSD4, TBP, TENT4B, THAP11, TNRC6B, TNS1, TSC1, TSHZ3, TSR2, USF3, USP7, VASH2, VCF1, VEZF1, YIPF2, ZBTB2, ZNF384, ZNF853

Column: 41593_2022_1207_MOESM2_ESM.xlsx-Table_1-Gene_Symbol; 41593_2022_1207_MOESM2_ESM.xlsx-Table_1-Gene_Symbol_1; 41593_2022_1207_MOESM2_ESM.xlsx-Table_1-Gene_Symbol_2; 41593_2022_1207_MOESM2_ESM.xlsx-Table_1-Gene_Symbol_3; 41593_2022_1207_MOESM2_ESM.xlsx-Table_1-Gene_Symbol_4; and 1 more
Caption: DESeq2 package35 identified 988 differentially expressed genes (DEGs) (false discovery rate (FDR)-adjusted P < 0.000**1**  List of common HD differentially expressed genes with patient iPSC-derived neuronal lines identified by transcriptome-wide RNA-seq
Genes (982): AAMP, ABCF1, ABHD10, ABHD18, ABI2, ABL2, ABT1, ACAA1, ACAP2, ACAT2, ACOT7, ACTB, ACTR2, ACTR3, ACVR2A, ACVR2B, ADAM17, ADAM22, ADAM23, ADAMTS12, ADAMTS2, ADAR, ADGRB2, ADORA1, AFDN, AGBL4, AGFG1, AGL, AGO3, AGO4, AGPS, AGRN, AGTRAP, AHCTF1, AIDA, AKAP9, AKR7A2, ALCAM, ALKAL2, ALPK1, AMPH, ANGEL2, ANK2, ANKIB1, ANKRD28, ANKRD44, ANXA4, AP1S1, AP2M1, APBB3, APC, APPL1, ARF1, ARFGEF3, ARHGEF26, ARHGEF28, ARID1B, ARL6IP5, ARNT, ARPC2, ASAP2, ASNS, ASXL2, ATAD2B, ATF2, ATF6B, ATIC, ATOX1, ATP11B, ATP13A3, ATP2B2, ATP5IF1, ATP5MC3, ATP5MF, ATP5PB, ATP6V0B, ATP6V1A, ATP8A1, ATP8B2, AUP1, AURKAIP1, B3GALNT1, B3GALNT2, B4GALT2, B4GALT4, BCAR3, BICRAL, BIN1, BIRC6, BLTP1, BLVRA, BMP2K, BOK, BRI3, BRINP2, BRINP3, BRK1, BTBD8, BTF3, BUD23, C3orf70, C4orf50, CACHD1, CACNA1D, CACNA1E, CACNA2D2, CACNA2D3, CACNB4, CACYBP, CADM2, CADPS, CALM2, CAMK1, CAMK1G, CAMK2A, CAMK2D, CAMK2N1, CAMKV, CAMSAP2, CANX, CAP1, CAPN2, CAPZB, CARF, CARTPT, CASTOR2, CCDC112, CCDC125, CCDC30, CCDC50, CCDC85A, CCN1, CCN2, CCSER1, CCT3, CCT4, CCT5, CCT7, CCZ1, CCZ1B, CD55, CD74, CDC20, CDC20B, CDC42BPA, CDH10, CDH9, CDHR4, CDKL2, CELSR3, CENPW, CEP120, CEP170, CEP350, CEP85L, CEP97, CERS6, CFAP126, CGA, CGGBP1, CGN, CHCHD2, CHD5, CHL1, CHLSN, CHML, CHST2, CIRSR, CITED2, CLASP1, CLCC1, CLCN3, CLIC1, CLIC4, CLOCK, CLTB, CLVS2, CNGA3, CNOT6, CNOT6L, CNR1, CNRIP1, CNST, CNTN3, CNTN4, COL11A1, COL11A2, COL25A1, COL3A1, COL5A2, COMMD1, COPS6, COX5B, COX7A2, COX7C, COXFA4, CPEB4, CPLANE1, CPNE5, CPT2, CRABP2, CREB1, CRTAP, CSMD2, CSRNP3, CSRP1, CTNNA1, CTNNB1, CXCL14, CXXC4, CYP1B1, CYP4X1, DBI, DBN1, DCAF17, DCBLD2, DCP2, DCTN1, DCUN1D4, DDAH2, DDI2, DDX39B, DDX46, DESI2, DLX2, DLX5, DLX6, DNAJB14, DNAJC8, DNM3, DNMT3A, DOCK4, DOP1A, DPPA4, DPYSL3, DST, DUSP12, DYNC1I2, DYNLT1, DYRK3, DYSF, ECEL1, EDIL3, EEF1A1, EFEMP1, EIF2AK3, EIF2B3, EIF3B, EIF3I, EIF4E2, EIF5B, ELMOD2, ELOA, EML6, EMX1, ENO1, EOMES, EPHA2, EPHA3, EPHA4, EPHA6, EPHB1, EPHB4, EPM2AIP1, ERI3, ETNK2, ETV1, ETV3, ETV5, EXOC8, EZR, F12, F13A1, F5, FAF1, FAM13B, FAM171B, FAM50B, FAM81B, FAM8A1, FAT1, FAXC, FBLN2, FBXL17, FBXO28, FBXO30, FEM1C, FEZF2, FGD5, FGFRL1, FH, FHDC1, FIGNL1, FIS1, FKBP9, FLAD1, FLVCR1, FN1, FNBP1L, FNDC5, FNIP2, FOSL2, FOXD1, FOXO3, FRAS1, FRG1, FRYL, FRZB, FST, FSTL1, FYN, FYTTD1, GABBR1, GABRA1, GABRA2, GABRA4, GABRB2, GABRG1, GAD1, GAL3ST4, GALNT13, GATA2, GBP1, GDAP2, GEMIN5, GK5, GLMP, GLRX, GMCL1, GMDS, GNB2, GNG5, GOLGB1, GOPC, GPATCH4, GPD2, GPNMB, GPR37, GPR87, GPRIN1, GPRIN3, GPX1, GPX8, GREB1, GRIA1, GRIA2, GRIK3, GRK6, GRM1, GRM2, GRM4, GRPEL2, GSK3B, GSTCD, GTF2IRD2, GTF3C6, GUK1, H2AZ1, H2BC12, H3-3A, HACD2, HACE1, HADHA, HAPLN1, HAX1, HDAC2, HEBP2, HECW2, HEG1, HENMT1, HES1, HES4, HIBCH, HINT1, HIPK1, HIVEP2, HLA-C, HMGA1, HMGN2, HNRNPAB, HNRNPD, HOOK1, HPCA, HSPA4L, HSPB1, HTT, HYAL2, HYCC2, IAH1, ICA1L, ICE1, ID2, ID3, IFT57, IGF2R, IGFBP3, IGSF21, IGSF3, IGSF8, IGSF9, IK, IL17RD, ILF2, IMMT, INPP5D, INTS12, IP6K2, IRF4, ISOC1, ITGB5, ITPKB, ITPR3, JMY, KALRN, KCND2, KCNH7, KCNIP4, KCNQ5, KCNT2, KCTD3, KDM1B, KDM5B, KIAA0319L, KIAA0408, KIF21B, KIF26B, KIF2A, KIT, KLHDC3, KLHL2, KLHL24, KMT2E, KPNA1, KRTCAP2, KYAT3, LAMB1, LAMB2, LAMC1, LAMC2, LATS1, LBR, LCORL, LEF1, LGALSL, LGR6, LHX9, LIMK1, LMNA, LMTK2, LNPEP, LPGAT1, LPIN1, LRATD1, LRRC41, LRRC42, LRRC58, LRRC7, LRRN1, LRRN2, LRRTM4, LSM3, LTV1, LUZP1, LYPD1, MACF1, MAD1L1, MAGI1, MAGOH, MALSU1, MAN1A1, MAN2A1, MAP2, MAP3K2, MAPK10, MAPK9, MARCKS, MARCKSL1, MARK1, MATCAP2, MCF2L2, MCIDAS, MCL1, MCM3, MDFIC, MDH1, MDM4, MDN1, MEA1, MED12L, MED8, MEF2C, MEIS1, MFAP2, MGAT5, MGST2, MIA3, MICALL2, MOB1B, MOXD1, MRPL14, MRPL20, MRPL22, MRPL24, MRPL36, MRPL37, MRPL9, MRPS15, MRPS22, MRPS24, MRPS9, MTHFD2, MTR, MTRR, MTX1, MTX3, MUC1, MXD1, MYSM1, MYT1L, N4BP2, NACAD, NASP, NAV1, NBEAL1, NBEAL2, NBPF1, NBPF26, NDST4, NDUFA2, NDUFAF2, NDUFS4, NDUFS6, NEK2, NEK4, NEK7, NEUROD6, NFIA, NFU1, NFXL1, NFYA, NHLH2, NHP2, NIF3L1, NIT2, NME7, NMNAT2, NOL9, NPM1, NPY, NQO2, NR1D2, NR2C2, NR2F1, NRCAM, NRN1, NRSN1, NRXN1, NSD2, NUCKS1, NUDC, NUP153, NUP155, OBSCN, ODC1, OGG1, OLFM3, OPA1, OTUD3, OTUD4, P2RY1, PABPC4, PAK2, PAM, PANK3, PAPOLG, PARK7, PARP1, PARP14, PATJ, PBXIP1, PCBP1, PCBP4, PCDH1, PCDH10, PCDHA11, PCDHA13, PCDHA4, PCDHB15, PCDHGA10, PCDHGB4, PCDHGB6, PCDHGB7, PCLO, PDE12, PDE1A, PDE4B, PDE4DIP, PDE5A, PDGFA, PDHB, PDIK1L, PDLIM7, PDZD2, PEF1, PEG10, PFDN1, PFDN6, PGAP1, PGD, PHC3, PHF10, PHF3, PHGDH, PHIP, PHTF2, PIKFYVE, PKN2, PKP4, PLCH1, PLCL1, PLCXD3, PLEKHA6, PLEKHG4B, PLEKHO1, PLPPR4, PLPPR5, PLXNA1, PLXNA2, PM20D2, PODXL2, POGLUT1, POLD2, POLR1B, POLR1F, POLR3C, POMZP3, PON2, POPDC3, POU3F2, PPA2, PPARGC1A, PPIE, PPIH, PPM1K, PPP1R15B, PPP1R7, PPP1R8, PPP1R9A, PPP2R2C, PPP2R5D, PRDX1, PRDX6, PRELID1, PREPL, PRKAA2, PRKACB, PRKAR1B, PRKAR2B, PRKCI, PRKD3, PRR16, PRSS12, PSD2, PSMA5, PSMB1, PSMB2, PSMB4, PSMC2, PSMD14, PSMD2, PSMD4, PSMD6, PSME4, PSMG3, PTP4A1, PTPN4, PTPRK, PTPRN, PTPRU, PTPRZ1, PUM1, PXDN, QDPR, QRSL1, RAB3C, RAB7A, RAC1, RACK1, RALGPS2, RANBP2, RAP1GAP, RAPGEF2, RARS1, RARS2, RASA2, RASA4B, RASAL2, RASGRP3, RBAK, RBBP5, RBM15B, RBM8A, RC3H1, RCOR3, REST, RFC2, RFTN1, RGL1, RGS7BP, RGS8, RHOA, RICTOR, RIF1, RIMS1, RMND5A, RNASEL, RND3, RNF144A, RNF175, RNF182, RNF19B, ROBO1, ROBO2, ROCK2, RPL10A, RPL11, RPL14, RPL24, RPL26L1, RPL29, RPL32, RPL34, RPL35A, RPL37, RPL37A, RPL39L, RPS12, RPS14, RPS18, RPS23, RPS3A, RPS7, RPS8, RRAGD, RRP9, RSPH9, RUBCN, RUNDC3B, S100A10, S100A13, S100A16, S100A4, S100PBP, SAMD11, SAMD3, SANBR, SCAMP1, SCML4, SCN2A, SCN5A, SCP2, SCRN1, SDF4, SDHB, SDHC, SEC13, SEC24A, SEC24D, SEC62, SEM1, SEMA5A, SEMA6A, SERPINI1, SESTD1, SETD5, SF3B5, SF3B6, SFN, SFRP2, SFT2D2, SGIP1, SH3BGRL3, SH3BP5, SHISA4, SHPRH, SIKE1, SIX3, SKIL, SKP1, SLC19A2, SLC25A13, SLC25A36, SLC26A6, SLC2A1, SLC4A7, SLC6A17, SLC75A1, SLC7A11, SLC7A14, SLC8A1, SLMAP, SMAD5, SMAP2, SMIM13, SMIM29, SNIP1, SNRPC, SNRPG, SNX27, SORT1, SOS1, SOX11, SOX4, SP4, SP5, SPAST, SPATS2L, SPCS3, SPEN, SPOCK1, SPP1, SPSB1, SQSTM1, SRGAP3, SRP19, SRPK1, SRSF3, SRSF7, SST, ST3GAL5, STAM2, STEAP3, STING1, STK36, STRN, STXBP5L, SUN1, SV2A, SYNE1, SYNGAP1, SYNPR, SYT14, TAC1, TADA3, TAF7, TAGLN2, TANC1, TBC1D32, TBC1D9, TBCC, TBR1, TCERG1, TENM3, TENT5B, TGFB2, TGFBI, THAP4, THBS3, THOC7, THSD7A, TIA1, TIAM2, TINAGL1, TKT, TM4SF1, TM4SF18, TMCC1, TMED9, TMEFF2, TMEM106B, TMEM14B, TMEM14C, TMEM151B, TMEM158, TMEM163, TMEM171, TMEM178A, TMEM184C, TMEM232, TMEM33, TMF1, TMSB10, TNIK, TNIP1, TOGARAM2, TOMM6, TOMM7, TOR3A, TRANK1, TRAPPC3, TRERF1, TRH, TRIB2, TRIM2, TRIM41, TRIO, TRIP12, TRIP6, TRRAP, TSC22D4, TSPAN17, TTC21B, TTC27, TUBB, TUBB2B, TULP4, TUT4, TXNIP, U2SURP, UBA6, UBE2D2, UBP1, UBR2, UFSP2, UGGT1, UGP2, UHMK1, UNC80, UNCX, UQCRC1, UROD, USP24, USP33, USP34, USP37, USP4, USP49, UTP11, UTRN, VAMP8, VASH2, VCAN, VGF, VHL, VWC2, WBP1, WDR26, WDR36, WDR82, WLS, WNT5A, WWC1, XPR1, XRN1, YEATS2, YOD1, YWHAG, YWHAQ, ZBED6, ZBTB11, ZBTB35, ZBTB38, ZBTB41, ZBTB47, ZCCHC17, ZDBF2, ZDHHC11B, ZDHHC4, ZFAND2B, ZFP36L2, ZFP69B, ZFYVE16, ZIC1, ZKSCAN8, ZNF12, ZNF197, ZNF300, ZNF354C, ZNF445, ZNF451, ZNF474, ZNF595, ZNF608, ZNF622, ZNF655, ZNF660, ZNF669, ZNF736, ZNF804A, ZNF852, ZNHIT1, ZSCAN12
